Gene lists read by software from the paper's tables and supplementary files (Rummagene). Names were converted to human gene symbols, whatever the organism studied; row order is not kept.

Genes (14): EIF2AK2, EPSTI1, HERC5, IFI27, IFI44, IFI44L, IFIT1, ISG15, LY6E, MX1, OAS1, OAS3, RSAD2, SIGLEC1
Column: biomedicines-11-00864.nxml--Gene_Symbol
Caption: IFIGs frequently used to determine the IFN-I signature are IFI27, IFI44, IFI44L, and RSAD2 (**Table 1**)  Common interferon-α-inducible genes in systemic lupus erythematosus patientsIFI27IFI44LIFI44RSAD2IFIT1LY6EEPSTI1OAS3OAS1ISG15PRKRSIGLEC1MX1HERC5

Paper: PMC10045398
